Gene lists read by software from the paper's tables and supplementary files (Rummagene). Names were converted to human gene symbols, whatever the organism studied; row order is not kept.

Genes (25): ANO1 ASPH BRAF CDK12 EPHB6 FANCL FBXW7 KPLCE KRAS MET PDGFB PIK3CA PTEN PYGM RBKS RBM19 SPEG TENM2 TET1 TGFBR2 TNC TP53 TRANK1 XRCC3 ZMYM1
Column: pone.0145754.s004.xlsx-Sheet1_2-GENE_NAME
Caption: Candidate mutations were identified for 36 patients (**S1 Table**)  Candidate tumor specific mutations identified by WES and targeted sequencing.Samples interrogated by WES are highlighted with an asterisk. All mutations shown were confirmed by Sanger sequencing of the relevant tumor sample.(XLSX)  Click here for additional data file

Paper: PMC4696808
